Source: Rummagene, which extracts columns of genes from supplementary tables. Genes are given as human symbols even where the study used another organism, and not in the table's order.

Genes (167): ADCY4 AFF1 AKT3 ANK1 ANK2 ANK3 APPL1 ARHGEF11 ATM BAK1 BCL2 BCL2L11 BMP2 BMP2K BMPR2 BRAF CAMK2D CASP8 CASP9 CCND1 CCND2 CCNT2 CDC42 CDK6 CDKN1A COL4A3 CREB1 CREB3L1 CREB5 CRK CSF2RA CXCL8 CYP1B1 DAPK1 DAPK2 DDX5 DGKE DGKH DGKI DGKZ DICER1 DROSHA DVL3 E2F1 E2F3 EGLN1 ELK4 EP300 EPAS1 ERBB2 ERBB3 ERBB4 ESR1 ETV1 ETV6 EZH2 F2R F2RL3 FGF1 FGF12 FGF4 FLT1 FRS2 FZD1 FZD3 FZD4 FZD7 GAB1 GCK GNAI1 GNAQ GNB5 GOLPH3 GPCPD1 GSK3B HDAC4 HIF1A HMGA2 HPSE IGF1 IGF2BP1 IRS1 ITGA2 ITGB1 JAK1 JMJD7-PLA2G4B KIT KLF3 KMT2A MAF MAPK1 MAPK7 MAPK8 MAPK9 MCL1 MDM4 MECOM MEIS1 MLLT3 MMP16 MMP2 MYCN NCOR1 NKX3-1 NOTCH2 NR4A3 NTRK3 PBX1 PBX3 PCYT1A PCYT1B PDCD4 PDGFB PDGFC PDGFD PDGFRA PDPK1 PFKP PIAS2 PIK3CA PLCB1 PLCB4 PLCE1 PLCG2 PRKACB PRKCA PTEN PTGER3 PTGER4 PTK2 RARB REL ROCK2 RRAS2 RUNX1 SDC2 SHC4 SIN3A SIX4 SLC22A3 SLC44A1 SLC44A5 SMAD2 SMAD3 SMAD4 SOS1 SOX4 STAT3 TCF7L1 TGFA TGFBR2 THBS1 TIAM1 TIMP3 TNR TPM3 TRAF4 TRAF5 TRIM71 VEGFA VHL VMP1 WASF3 WNT5A XIAP ZEB2 ZFPM2
Column: 41419_2019_1685_MOESM8_ESM.xlsx-Supplementary_Table_S3-Gene_ID; 41419_2019_1685_MOESM8_ESM.xlsx-Supplementary_Table_S3-Name
Caption: bioinformatics analysis of the potential targets of six miRNAs derived from MIR17HG (Supplementary Table **S4**)  Supplementary Table S4

Genes (21): CEBPB ESR1 ETS1 FOXA1 FOXP3 GATA1 GTF2I HNF1A HOXD10 HOXD9 IRF1 IRF2 MYC PAX5 SRY STAT4 TBP TCF7L2 TFAP2A TP53 XBP1
Column: 41419_2019_1685_MOESM1_ESM.docx-4-Ensembl
Caption: node metastasis between patients with different expression levels of MIR17HG was significant (Supplementary Table **S1**)  Supplementary Information

Genes (18): ESR1 FOXP3 GATA1 GTF2I HNF1A HOXD10 HOXD9 IRF1 IRF2 MYC PAX5 SRY STAT4 TBP TFAP2A TP53 XBP1 YY1
Column: 41419_2019_1685_MOESM1_ESM.docx-4-Factor_name
Caption: node metastasis between patients with different expression levels of MIR17HG was significant (Supplementary Table **S1**)  Supplementary Information

Paper: PMC6560107
